Source: Rummagene, which extracts columns of genes from supplementary tables. Genes are given as human symbols even where the study used another organism, and not in the table's order.

Genes (200): ABCA2, ACSM3, ACTN4, ACYP2, ADAP1, ADD3, ADPRH, AGPAT1, AHR, AJUBA, AK4, AK5, ALAS1, ANKHD1, ANXA8L1, AP2A1, APLF, ARFGAP2, ARHGEF9, ARRDC3, ASS1, ATPAF1, AUH, BCL6, BTBD2, C17orf100, C3AR1, CACTIN, CAMK2B, CAPN10, CBX6, CD209, CD24, CD33, CD68, CD80, CEP290, CEP43, CEP70, CERKL, CHPF, CLIP4, CLK4, CLSTN1, CNOT6L, CNTN2, COCH, COL1A1, COL6A1, CORO2B, CR1, CRKL, CST7, CTSE, CXCL12, CYP17A1, CYP2E1, DCTN2, DMBT1, DMTN, DPH5, EGFR, EHD1, ELL2, EMC1, EPHX1, EPPK1, ERAP2, ETV7, FECH, FGFRL1, FLII, FUT7, FZD3, GBP2, GCLC, GDI1, GH1, GIMAP2, GPR176, GPR18, GPR85, GYS1, HACD1, HCN3, HDAC9, HEATR1, HEATR5A, HIPK2, ICAM1, IER5L, IFIH1, IGF2R, IGFL1, INTS6, IRAG2, ITIH4, JADE2, KCMF1, KCNA3, KCND3, KCNQ2, KCTD21, KLHL13, KLHL21, KRT13, KRTAP12-4, L3MBTL3, LCTL, LIN9, LRIF1, LRRC3B, LTV1, MAP3K3, MBTD1, MCF2L2, MCOLN2, ME1, MEFV, MMP24, MOB3B, MROH5, MYOCD, N4BP3, NCOA1, NEMF, NRN1L, NT5E, OR10W1, OSR2, PAIP1, PAK2, PCBP2, PDPN, PGM3, PHC1, PIGM, PIK3CG, PLEKHH1, PMAIP1, PRKAG3, PRPSAP1, PSMA1, PTBP3, PTGER4, PTPN3, PXN, RAB3D, RBMS2, RGMA, RIPK2, RUSF1, SAMD11, SAR1B, SCUBE1, SDC2, SETD9, SGPP1, SKIL, SLC25A26, SLC25A37, SLC35A5, SMAD2, SPAG1, SPANXD, SPCS3, SPECC1L, SPI1, SPIN4, SRCAP, SRF, SRRM1, STX6, TAX1BP1, TCEA2, TESK2, TF, THBD, TM6SF1, TM9SF3, TNF, TNFRSF21, TOB1, TRIM3, TTC39B, UCP2, UNC50, USP37, VGLL2, WASHC2A, WDR49, YIPF4, YME1L1, YPEL1, ZDHHC22, ZFP36L2, ZNF106, ZNF385A, ZNF561, ZNF639
Column: ACEL-22-e13863-s001.xlsx-Supp_Data_5_DE_mRNA_-_TNFvMock-Gene
Caption: independent loci that the authors identified, 1418 were available to calculate the EIS (Data **S1**)  Data S1:  Click here for additional data file

Genes (1528): A4GNT, AAR2, AASDHPPT, ABCC6, ABCD3, ABHD10, ABHD17B, ABI2, ABL2, ABRAXAS2, ACADSB, ACCS, ACIN1, ACKR2, ACOT13, ACOX1, ACP2, ACSF2, ACSM3, ACTN1, ACTN4, ACTR2, ACYP2, ADA2, ADAM10, ADAMTS7, ADAP1, ADAR, ADCK2, ADCY2, ADCY6, ADD1, ADIPOR1, ADM2, ADPRH, AFG2B, AGBL5, AGK, AGL, AGPAT1, AGPAT5, AGPS, AHCYL2, AHR, AIDA, AJUBA, AK2, AK4, AK5, AKR1C3, AKT2, ALAS1, ALCAM, ALDH1B1, ALG2, AMACR, AMMECR1L, ANAPC7, ANKHD1, ANKRD13C, ANKRD35, ANP32A, ANP32E, ANXA2, ANXA3, ANXA8, ANXA8L1, AP1G1, AP1M1, AP2A1, AP3M1, AP3M2, APBA2, APBB1IP, API5, APLF, APLP2, APOBEC3F, APOC1, APOD, APP, APPL2, ARAF, ARAP2, ARCN1, AREL1, ARF3, ARFGAP2, ARFIP2, ARFRP1, ARHGAP11A, ARHGAP11B, ARHGAP18, ARHGAP25, ARHGDIA, ARHGEF2, ARHGEF39, ARHGEF4, ARHGEF6, ARHGEF9, ARID4B, ARL4C, ARL8A, ARMC1, ARMC10, ARPC4, ARRDC3, ASB15, ASB5, ASPH, ASPHD1, ASS1, ATF1, ATF3, ATF5, ATF6B, ATF7IP, ATM, ATP13A2, ATP6V1A, ATP6V1C2, ATPAF1, ATPAF2, ATRN, AWAT1, AXL, B3GNT5, B4GALNT1, B4GALNT3, B4GALT1, B4GALT3, BAIAP2, BBS10, BBS7, BCAR1, BCAT2, BCKDHB, BCL10, BCL2L1, BCL2L11, BCL7A, BCLAF1, BCOR, BEND3, BET1L, BLTP2, BMP1, BMP8B, BPHL, BPIFA1, BPIFA3, BRI3BP, BRIP1, BROX, BSG, BSPRY, BTBD1, BZW1, C15orf40, C16orf46, C17orf58, C19orf12, C1QTNF8, C20orf96, C3AR1, C5orf22, C6orf120, C6orf62, C6orf89, CA13, CAB39, CACNA1A, CACNA1E, CADM1, CALM3, CALR, CALU, CAMTA2, CANX, CAPG, CAPN10, CAPRIN1, CAPZA1, CAPZB, CASP2, CASP3, CASP8, CAST, CAT, CAV1, CBFB, CBR1, CBX6, CCDC14, CCDC27, CCDC47, CCDC57, CCL3, CCL3L1, CCL4, CCL4L1, CCNE2, CCNYL1, CCP110, CCR2, CCT5, CD14, CD164, CD180, CD209, CD276, CD36, CD38, CD4, CD44, CD46, CD55, CD68, CD74, CD83, CD9, CDC14A, CDC23, CDC40, CDC42SE1, CDC42SE2, CDC50A, CDC6, CDCA2, CDHR5, CDK19, CDK2, CDK5RAP2, CDK8, CDKAL1, CDS1, CEACAM19, CEACAM6, CEBPD, CELF2, CELSR1, CEP104, CEP20, CEP57L1, CERKL, CES4A, CFAP119, CFP, CGAS, CGGBP1, CHCHD10, CHD1L, CHD4, CHD9, CHIT1, CHMP1A, CHMP7, CHRAC1, CHSY1, CIAO1, CIDEC, CKAP2, CKM, CLCF1, CLCNKA, CLEC4M, CLINT1, CLK2, CLK4, CNBD2, CNGB3, CNN2, CNOT6L, CNOT7, CNOT8, CNOT9, CNR1, CNST, COA5, COCH, COL1A1, COL20A1, COL4A2, COPB2, COPS7A, CORO2B, COTL1, COX15, COX18, COXFA4L2, CPEB2, CPNE3, CPOX, CPPED1, CPT1B, CR1, CRBN, CREB1, CRIP2, CRK, CRKL, CRLS1, CRTC3, CRY1, CS, CSNK1A1, CSNK2A2, CST5, CST7, CSTF3, CTDSP1, CTDSPL2, CTNNB1, CTNS, CTTNBP2NL, CUX1, CXCL12, CXCR3, CXXC1, CYB561A3, CYB5D1, CYP1B1, CYP20A1, CYSLTR2, DAGLB, DAP, DAPK2, DARS2, DBT, DCAF12, DCBLD1, DCTN2, DCTN4, DCTN5, DCUN1D1, DDB1, DDI2, DDX18, DDX39B, DDX3X, DDX3Y, DEFB108B, DENR, DGLUCY, DHFR, DHRS12, DHRS2, DHRS7B, DHX16, DHX36, DHX9, DIPK1B, DIPK2A, DIRAS2, DKK2, DLAT, DLL1, DLL3, DLST, DMAP1, DMKN, DMPK, DMXL2, DNAH9, DOC2A, DOHH, DPP7, DPYD, DR1, DRAM1, DRC5, DTL, DTX3L, DUOX1, DUSP1, DUSP14, DUSP6, DYNC1H1, DYNLL2, ECM1, EEF2, EFCAB14, EFR3A, EGLN1, EGR3, EHHADH, EIF2AK1, EIF2B1, EIF2S3, EIF4EBP2, EIF4G3, EIF4H, EIF5, ELAVL1, ELF3, ELMOD3, ELOVL5, EMP1, EMP2, EMSY, ENOSF1, ENSA, ENTPD1, EOMES, EPAS1, EPB41L2, EPDR1, EPN3, EPS15, EPS8L2, EPSTI1, ERAP1, ERBIN, ERCC2, ERCC3, ERGIC1, ERI2, ERLIN2, ESPL1, ESR2, ETF1, ETS1, ETV7, EXOC4, EXOC5, EXOC7, EXOSC6, EXTL2, EZR, F3, F8A1, FA2H, FAF1, FAM111A, FAM114A2, FAM163A, FAM20C, FAM3C, FAM47E-STBD1, FAM89B, FANCD2OS, FBLN1, FBN2, FBXO11, FBXO28, FBXO45, FCGR1A, FECH, FER, FERMT2, FGB, FGD1, FGFR1OP2, FKBP1A, FKBP9, FKTN, FLOT2, FLT4, FLVCR2, FMC1-LUC7L2, FMNL1, FMR1, FNDC3B, FOSB, FOSL1, FOXD4, FOXD4L6, FOXN3, FREM1, FUBP3, FUT7, FYTTD1, G3BP1, G3BP2, GABBR2, GADD45A, GALNT17, GALNT7, GAPVD1, GASK1A, GATA2, GATA6, GATD3, GATM, GBA1, GBP2, GBP3, GBP4, GCAT, GCLC, GDI1, GFI1, GFM2, GGA2, GHRL, GIMAP6, GINS1, GIT2, GJB2, GLB1L3, GLE1, GLI2, GLI4, GLIPR2, GLS, GLUD1, GLUL, GLYR1, GM2A, GMFB, GNA13, GNA15, GNAQ, GNPTAB, GNS, GOLM2, GOLPH3L, GOPC, GPA33, GPBP1, GPR119, GPR176, GPR18, GPR68, GPR85, GPRIN3, GREB1L, GRK3, GTF2E1, GTF2H3, GTF2I, GTF3C3, GTF3C4, GTSE1, GXYLT1, GYS1, H1-0, H1-2, H1-7, H2AC25, H2BC12, H2BC5, H2BC9, HACD1, HAL, HAND1, HBD, HDGF, HDHD2, HEATR9, HGS, HGSNAT, HIF1A, HIP1, HIVEP1, HIVEP2, HLCS, HLX, HMG20A, HMGA1, HMGB1, HMGB2, HMGXB4, HNRNPA3, HNRNPL, HNRNPLL, HNRNPM, HOXA6, HOXA9, HP1BP3, HS3ST1, HSDL1, HSP90B1, HSPA4, HSPA5, HSPB7, HSPH1, HTR3A, HYOU1, ICAM1, ICE2, ID1, ID3, IFI16, IFI27, IFI30, IFIH1, IFIT1, IFIT3, IFITM1, IFITM3, IFNAR1, IFNAR2, IFT122, IFT22, IFT52, IFT56, IGF2BP2, IGFL1, IKBKB, IKBKG, IKZF1, IL17REL, IL1RN, IL6R, IL7R, ILF3, IMMT, IMPA2, INCENP, INHBE, INPP5A, INPP5D, INPP5J, INTS6, IPO11, IQCF2, IQCF6, IQCJ, IRAK3, IREB2, IRF1, IRF7, IRF8, IRF9, ISG15, ISM2, ITFG2, ITGA4, ITGA5, ITGAV, JADE2, JHY, JPT2, KANSL1L, KAT7, KCMF1, KCND3, KCNE3, KCNJ11, KCNK10, KCTD12, KCTD20, KCTD5, KCTD9, KDELR1, KDELR2, KHDC4, KIAA0930, KIAA2012, KIF14, KIF21A, KIF26A, KIF26B, KIF3B, KIF5B, KIF9, KIFC3, KLF2, KLF4, KLF6, KLHL13, KLHL21, KLHL27, KLHL42, KLHL7, KLHL8, KLK2, KLLN, KMT2C, KMT2E, KMT5A, KMT5B, KRT13, KRT38, KRTAP13-4, KRTAP19-3, L2HGDH, LAMA3, LAMP2, LANCL1, LAPTM4B, LARGE1, LARP6, LBR, LCN12, LCTL, LDLRAD4, LEMD3, LGALS8, LIG1, LILRB4, LIPA, LLPH, LMAN1, LMBR1, LMNA, LPAR3, LPCAT2, LRPPRC, LRRC28, LRRC3B, LRRC43, LRRFIP1, LRTOMT, LSM12, LST1, LTB, LTK, LY6E, LYG2, LYN, LYPD6B, LYPLA1, M6PR, MAGEC3, MAGT1, MAN2A2, MANEA, MAP1B, MAP2K6, MAP3K7, MAP4, MAP4K5, MAP7, MAPK14, MAPKAPK2, MAPKAPK3, MAPRE2, MARCKS, MARF1, MAT2A, MBD1, MBD3, MBD4, MBLAC1, MBNL1, MBNL3, MCF2L, MCF2L2, MCFD2, MCL1, MCM4, MCM6, MCOLN2, MCTP1, MDFIC, ME1, ME2, MED16, MED25, MED26, MED9, MEF2C, MEIOC, METAP1, MEX3C, MFAP3, MFN2, MFSD6, MGAT2, MIA2, MIER1, MKKS, MKRN1, MKRN2, MLC1, MLF1, MLKL, MLN, MMGT1, MMP14, MOB3B, MOBP, MOCS3, MORN4, MPEG1, MPV17L, MRAP2, MROH5, MRPL2, MRPL30, MRPS12, MRPS25, MRS2, MSL2, MSRB3, MT-ND1, MTA2, MTBP, MTFR1, MTM1, MTPN, MTR, MTRF1, MXI1, MYADM, MYB, MYCL, MYH13, MYO1C, MYOCD, N4BP2, N4BP2L2, NAA15, NAA30, NAA50, NAB2, NADK2, NAF1, NAP1L4, NAP1L5, NARF, NATD1, NAXD, NBEAL1, NCAM1, NCAM2, NCBP2, NCS1, NDE1, NDRG1, NDST4, NEK2, NEK4, NEK7, NGEF, NHSL2, NIN, NIPSNAP1, NIT2, NLRC4, NNT, NOG, NOL12, NOS2, NPRL2, NR1I2, NR2C1, NR4A1, NR4A2, NRAS, NSD3, NSF, NSG2, NT5E, NTN1, NTRK1, NUB1, NUBPL, NUCKS1, NUP43, NUP50, NUP98, NUSAP1, NXF3, NXN, OARD1, OAS1, OAS2, OAS3, OASL, OBI1, ODC1, ODF2, OGFR, OPCML, OR2M7, OR51S1, OR6A2, OR6Q1, OSR2, OSTM1, OTUD6B, OTULIN, OXCT1, OXCT2, OXER1, OXNAD1, P2RY2, P2RY6, P3H1, P4HB, PABIR2, PACS2, PACSIN2, PAIP1, PAK2, PAPOLA, PAQR8, PARD3, PARN, PARP4, PARP9, PAXBP1, PBX4, PCDHA10, PCMTD2, PCYOX1, PCYOX1L, PDAP1, PDCD2, PDCL, PDE12, PDE7A, PDIA3, PDIA4, PDIA6, PDK1, PDPK1, PDPN, PDSS2, PECAM1, PEDS1-UBE2V1, PERP, PFKL, PGAM1, PGAM5, PGAP2, PGBD2, PGGT1B, PGPEP1, PHAX, PHC1, PHF21A, PHGDH, PI4K2B, PIAS2, PICALM, PIERCE1, PIEZO2, PIK3C2A, PIK3CG, PIP4K2B, PISD, PITPNB, PITRM1, PKM, PKP4, PLA2G12A, PLA2G15, PLAC8, PLAGL2, PLBD2, PLD4, PLD6, PLEKHH1, PLIN4, PLK1, PLK4, PLOD3, PLS3, PMM2, PMP22, PNPO, POC1B-GALNT4, POLD3, POLDIP3, POLK, POLR1F, POLR2D, PON2, POPDC1, POT1, PPARG, PPDPF, PPHLN1, PPIA, PPIG, PPIH, PPIP5K2, PPM1B, PPP1CB, PPP1R11, PPP1R21, PPP1R27, PPP1R2C, PPP2R1A, PPP2R1B, PPP2R5C, PPP3R1, PPWD1, PRC1, PRDM10, PRELID2, PRELID3B, PREPL, PRIM2, PRKAB1, PRKAR1A, PRKAR2B, PRKD3, PRKDC, PROCR, PROS1, PRPF3, PRPS2, PRRC2B, PRRC2C, PRSS1, PRTN3, PRUNE1, PSEN1, PSEN2, PTAR1, PTBP1, PTBP3, PTCD3, PTDSS1, PTGER4, PTGR3, PTP4A1, PTPA, PTPN22, PTPN6, PTPN7, PTTG1IP, PTX3, PUM2, PURB, PVR, PXN, PYROXD1, QKI, QTRT2, RAB11B, RAB11FIP2, RAB1B, RAB23, RAB27A, RAB29, RAB35, RAB3D, RAB3IL1, RAB5B, RAB6A, RAB8B, RABL6, RAD51AP1, RAD52, RALGPS1, RASSF1, RASSF4, RASSF5, RBM14, RBM15, RBM22, RBM25, RBM26, RBM28, RBM8A, RBMS2, RCAN3, RCC1L, RDM1, RDX, REEP4, REEP5, REL, RELA, RELB, RELL1, REPIN1, RET, RETREG1, REXO1, RFC5, RFNG, RGMA, RGS1, RGS2, RGSL1, RHOB, RHOBTB1, RHOJ, RHOU, RIGI, RIOK2, RIOX2, RMDN2, RMI1, RNASE8, RND3, RNF11, RNF141, RNF145, RNF213, RNF38, RNF41, RNGTT, RNLS, RO60, RPE, RPL18A, RPL27A, RPN1, RPS24, RPS6KB1, RPS6KB2, RRM1, RRM2, RRM2B, RRN3, RRP7A, RSAD2, RSL1D1, RTKN, RTN1, RTN3, RTP2, RUFY3, RUMY1, RUNDC1, RUNX1, S100P, SACK1D, SACM1L, SAFB, SANBR, SAP18, SAP30L, SART1, SATB2, SAV1, SBF2, SCAMP1, SCGB3A2, SCUBE1, SCYL2, SDC2, SDCCAG8, SEC23IP, SEC31A, SEC61A1, SEC62, SEM1, SEMA5B, SEMA6D, SEPHS2, SERBP1, SERPINB8, SERPINE1, SERPINE2, SERPINI1, SETD3, SF3B3, SFTPC, SFXN1, SGCB, SGO1, SGSM2, SGTA, SH2B2, SH2B3, SH2D2A, SH3BP5, SH3KBP1, SHC1, SHE, SHISA7, SHMT1, SHOC2, SHOX2, SIAH1, SIDT2, SIGLEC1, SIMC1, SINHCAF, SIPA1L1, SIRAL2, SKAP2, SKP2, SLA, SLAIN2, SLAMF8, SLC10A7, SLC12A8, SLC16A1, SLC16A3, SLC17A5, SLC17A8, SLC19A1, SLC1A3, SLC20A1, SLC22A4, SLC22A6, SLC24A5, SLC25A10, SLC25A24, SLC25A29, SLC25A32, SLC25A37, SLC26A9, SLC2A1, SLC2A4RG, SLC30A6, SLC34A1, SLC35A4, SLC35A5, SLC35F2, SLC35H1, SLC37A4, SLC38A2, SLC39A10, SLC39A11, SLC39A9, SLC43A3, SLC6A14, SLC71A2, SLC7A7, SLC9A6, SLCO3A1, SLF2, SLITRK5, SMAD2, SMAD4, SMAD7, SMAP2, SMC2, SMIM14, SMIM15, SMU1, SNAP23, SNAPC3, SNTB2, SNX10, SNX20, SNX4, SOCS1, SOCS3, SORD, SORL1, SP100, SP110, SP3, SP5, SPATA31C2, SPC24, SPI1, SPIDR, SPIN4, SPNS2, SPOCK1, SPOUT1, SPRTN, SPTLC1, SREK1IP1, SRF, SRPRA, SRRM1, SRSF6, SRSF9, SSBP2, SSBP4, SSR1, STAR, STC2, STK10, STK24, STK25, STK26, STMN4, STOM, STRADA, STT3B, STX16, STX17, STX1A, STX6, STXBP6, SUMF2, SUPT20H, SUPT7L, SURF4, SUZ12, SWAP70, SYCP2L, SYN2, SYN3, SYNCRIP, TAF9B, TAGLN, TAPBP, TARP, TARS2, TAS2R38, TBC1D1, TBC1D14, TBC1D30, TCAIM, TCEA1, TCF12, TCF4, TCN1, TCTA, TDRD1, TDRD7, TEN1, TES, TESMIN, TET1, TEX29, TFDP1, TGFBR1, TGFBR3, TGIF1, THBD, THUMPD3, TIA1, TIAM2, TIMM23B, TIMP3, TIPE3, TLR4, TM9SF3, TM9SF4, TMED4, TMED7, TMEM107, TMEM120B, TMEM127, TMEM128, TMEM143, TMEM14A, TMEM154, TMEM161B, TMEM167B, TMEM170A, TMEM179, TMEM182, TMEM184C, TMEM205, TMEM209, TMEM259, TMEM38B, TMEM40, TMEM43, TMEM50B, TMEM63B, TMEM64, TMOD3, TMPRSS13, TMPRSS4, TMPRSS6, TMTC3, TMX1, TNF, TNFAIP3, TNFRSF21, TNPO1, TOB1, TOMM20, TOR1AIP1, TPD52L2, TPGS2, TPM3, TPM4, TPP1, TPR, TPRG1L, TRA2A, TRAF1, TRIM13, TRIM14, TRIM24, TRIM35, TRIM5, TRMT13, TRMT1L, TRPC4AP, TRPM3, TRUB1, TSHZ2, TSLIG3B, TSN, TSPYL1, TSSK1B, TTC28, TTC3, TTC33, TUBA4A, TUBB, TUBB2A, TWF1, TWIST1, TWIST2, TWSG1, TXK, TXLNG, TXNRD1, TYW3, U2AF2, U2SURP, UBAP2L, UBE2G2, UBE2H, UBE2Q2, UBE2V1, UBE2Z, UBE3B, UBE4A, UBP1, UBQLN4, UBR7, UBXN4, UCK1, UCP2, UEVLD, UGDH, UNC93B1, UPB1, UQCC1, URI1, USO1, USP10, USP12, USP18, USP2, USP25, USP37, USP48, USP6, USP7, UTRN, UTS2B, UVRAG, VAMP3, VAPB, VARS1, VAT1, VCF1, VCL, VEGFC, VEZF1, VGLL4, VIRMA, VKORC1L1, VMA21, VMP1, VOPP1, VPS13B, VPS13C, VPS35L, VPS4B, VPS52, VSIG4, VTA1, VWA1, WASF2, WBP2, WDFY3, WDR1, WDR3, WDR33, WDR37, WDR45, WDR49, WDR55, WDR82, WDR88, WIZ, WSB2, WT1, XAF1, XBP1, YKT6, YME1L1, YTHDF3, YWHAE, YWHAG, YY1, YY1AP1, ZBTB1, ZBTB10, ZC3H14, ZCCHC4, ZDHHC17, ZDHHC18, ZDHHC2, ZDHHC20, ZDHHC22, ZFAND5, ZFAT, ZFP1, ZFP36L2, ZIC3, ZKSCAN1, ZKSCAN7, ZMYM3, ZMYND11, ZMYND12, ZNF124, ZNF138, ZNF141, ZNF200, ZNF217, ZNF226, ZNF253, ZNF256, ZNF263, ZNF317, ZNF333, ZNF334, ZNF33B, ZNF385A, ZNF429, ZNF445, ZNF451, ZNF468, ZNF516, ZNF532, ZNF561, ZNF573, ZNF611, ZNF614, ZNF638, ZNF641, ZNF652, ZNF655, ZNF70, ZNF718, ZNF747, ZNF765, ZNF766, ZNF789, ZNF800, ZRANB2, ZSCAN26
Column: ACEL-22-e13863-s001.xlsx-Supp_Data_6_DE_mRNA_-_IL6vMock-Gene
Caption: independent loci that the authors identified, 1418 were available to calculate the EIS (Data **S1**)  Data S1:  Click here for additional data file

Paper: PMC10352553
